Paper: PMC9437631
Gene lists read by software from the paper's tables and supplementary files (Rummagene). Names were converted to human gene symbols, whatever the organism studied; row order is not kept.

Column: fgene-13-899407.nxml--Description
Caption: strongly suggested that PIGC expression correlates with the infiltration of immune cells in HCC (**Table 2**)  Correlation analysis between PIGC and relate genes and markers of immune cells in TIMERNONECorCD8+ T cellCD8BT cell (general)CD3ECD2B cellCD79AMonocyteCD115(CSF1R)TAMCD68IL10M1 MacrophageIRF5COX2(PTGS2)M2 MacrophageVSIG4MS4A4ANeutrophilsCD11b (ITGAM)CCR7Natural killer cellKIR2DL3KIR2DL4KIR3DL1KIR3DL2KIR3DL3KIR2DS4Dendritic cellHLA-DQB1HLA-DRAHLA-DPA1BDCA-1(CD1C)BDCA-4(NRP1)CD11c (ITGAX)Th1STAT4STAT1IFN-γ (IFNG)TNF-α (TNF)Th2STAT6STAT5AIL13TfhIL21Th17IL17ATregCCR8STAT5BTGFβ (TGFB1)T cell exhaustionCTLA4LAG3TIM-3(HAVCR2)GZMB
Genes (33): STAT5A, CD2, KIR3DL3, STAT1, LAG3, CD8A, IRF5, KIR2DL4, KIR2DS4, CTLA4, STAT4, HLA-DRA, KIR3DL2, GZMB, HLA-DQB1, VSIG4, CD8B, IL21, KIR2DL3, STAT6, STIM1, CD3E, IL10, IL13, CD79A, CD68, MS4A4A, HLA-DPA1, CCR7, KIR3DL1, CCR8, IL17A, STAT5B
